Gene lists read by software from the paper's tables and supplementary files (Rummagene). Names were converted to human gene symbols, whatever the organism studied; row order is not kept.

Genes (20): SRC, SDC1, ICAM1, GATA3, AGR2, CEACAM5, BIRC5, MUC5AC, AURKA, GMNN, AGRN, XBP1, OASL, ITGA6, PKM, ANLN, KRT19, EGF, TOP2A, GPX2
Column: fbinf-05-1536783.nxml-TABLE_1-Degree

Genes (20): PKM, ARL14, AGRN, EGF, SRC, CEACAM5, ICAM1, KRT19, GPX2, FLNB, SDC1, ANLN, GP2, OASL, AGR2, CTRL, PLEK2, HBB, RPS9, XBP1
Column: fbinf-05-1536783.nxml-TABLE_1-Betweenness_centrality

Genes (20): CASP9, TMEM92, ICAM1, CEACAM5, HBB, SDC1, PKM, SLC30A2, ALAS2, NKAPL, ARL14, SLC17A9, P2RX1, HBD, SLC39A8, NKAP, GATA3, EPS8L3, EGF, SRC
Column: fbinf-05-1536783.nxml-TABLE_1-Closeness_centrality

Genes (20): TFF1, BIRC5, XBP1, AGR2, SDC1, CD80, AURKA, ANLN, ICAM1, ITGA6, KRT19, TOP2A, MUC4, SRC, MUC5AC, CEACAM5, EGF, AGRN, PKM, GATA3
Column: fbinf-05-1536783.nxml-TABLE_2-EPC

Genes (20): AURKA, RPS9, MUC4, ANLN, AGRN, KIF20B, GMNN, KRT19, CEACAM5, BIRC5, SRC, RPL3, SDC1, TOP2A, EGF, GATA3, RRM2, ICAM1, ITGA6, MUC5AC
Column: fbinf-05-1536783.nxml-TABLE_2-MNC

Genes (5): SDC1, EGF, SRC, ICAM1, CEACAM5
Column: fbinf-05-1536783.nxml-TABLE_3-Key_hub_genes

Paper: PMC11985535
